Paper: PMC13813182
Source: Rummagene, which extracts columns of genes from supplementary tables. Genes are given as human symbols even where the study used another organism, and not in the table's order.

Column: mmc2.xlsx-cd4engineered_cd4mock_filtered-gene_symbol
Genes (232): ABCA1, ABCB6, ABCD2, ADAM19, ADAMTS15, ADGRD1, ADTRP, AFF3, ALKAL2, ALOX5, ALOX5AP, ANKRD18A, AOAH, APOD, ASTN1, ATOH8, ATP6V0A1, ATRNL1, AZIN2, BEX2, BEX3, C1GALT1, C4BPB, CASP8, CASTOR1, CCDC22, CCL1, CCL4, CCNA1, CD200R1, CD300LD, CD40LG, CD48, CD68, CD70, CDKN1A, CHDH, CHP1, COL19A1, COL1A2, COQ8A, CORIN, COXFA4L3, CPA5, CPVL, CSAG2, CSAG3, CSF2, CTHRC1, CUX2, CYB561, CYP1B1, CYP4F22, CYSLTR1, DDX4, DPYSL4, DUSP6, DYNLT1, DYSF, EEF1A1, EEF1B2, EEF1D, EIF1AY, EIF3L, EOLA1, EPC1, FAM131C, FAM3C, FASLG, FCER2, FCMR, FGFBP2, FHIT, FILIP1L, FKBP11, FKBP2, FOXP3, GAS7, GIMAP1, GIMAP2, GIMAP4, GIMAP5, GIMAP6, GIMAP7, GIMAP8, GJB6, GNLY, GPR171, GPR35, GPR65, GZMA, HAVCR2, HOPX, HSPA1A, ID3, IFI27, IFI27L2, IFIT1, IFITM1, IFITM3, IFNL1, IGFBP4, IL13, IL17RB, IL1R1, IL1R2, IL4, IL9R, IRF7, IRX3, ISCU, ITGA1, ITGAM, JAKMIP3, KALRN, KDM5D, KIF3A, KIRREL2, KISS1R, KIT, KRT10, KRT7, LEFTY2, LGALS3, LGMN, LPAR6, LRP4, MAL, MAMLD1, MAN1C1, MARS1, MEOX1, METTL9, MFAP1, MPRIP, MRPL33, MTSS1, MYCL, NANS, NBPF8, OASL, OLAH, OSM, OSTC, OXNAD1, PABPC1, PAQR8, PARVG, PAX8, PCDH8, PDCD1, PDE4B, PDIA4, PGLYRP4, PKD1L3, PLEK, PLSCR1, PLXDC2, PLXNA4, PNPLA2, POGLUT2, PRG4, PTGER2, PTGER3, PTPRG, PTPRN2, PVALB, RAB27B, RAB31, RAB3GAP1, RDH10, RNF157, RPL10A, RPL13A, RPL18A, RPL3, RPL4, RPL5, RPL7, RPL9, RPS4Y1, RPS6, RSAD2, RXRA, SCN2A, SEMA3G, SERPINH1, SGSH, SH3RF2, SHROOM1, SLAMF7, SLC14A1, SLC16A9, SLC25A6, SLC35F2, SLC35F3, SLC37A3, SMAD1, SMCO4, SOCS2, SOS1, SOX4, STAP1, STBD1, STEAP1, STOM, TCEAL4, TDO2, TESC, THEMIS, TMEM108, TMEM117, TMEM37, TMEM71, TNF, TNFSF10, TNFSF14, TPST1, TRAF3IP2, TRIB3, TRIM43, TRIM43B, TRIO, TSHZ3, UGP2, USP9Y, UTY, WDFY4, WNT1, WWC3, XCL1, ZDHHC23

Column: mmc2.xlsx-cd8eng_cd4eng_filtered_volcano-gene_symbol
Genes (143): ABCD2, AFAP1L2, ALKAL2, ALS2CL, ANXA3, ASIC1, BCL2L14, BIVM-ERCC5, C11orf21, C1orf74, CBS, CCR7, CD101, CD248, CD300A, CD300C, CD300LD, CD4, CD40LG, CD86, CD8A, CD8B, COCH, COL6A1, COL6A2, COL6A3, CRTAM, CTSW, CYP1A1, CYP4F22, DENND2D, DRAXIN, DYSF, EDARADD, EPC1, ETV7, FAM131B, FASLG, FBLN7, FCER2, FCGBP, FGFBP2, FXYD2, GADD45G, GIMAP1, GIMAP5, GIMAP8, GNLY, GPR65, GZMA, H1-0, HDGFL3, HK2, HSBP1L1, IFIT3, IFNL1, IGF1, IGFBP3, IGLL1, IRAK3, ITGA1, ITGAX, KBTBD11, KIT, KLHL33, KLRC1, KLRC2, KLRC3, KLRC4, KLRC4-KLRK1, KLRK1, KRT7, KRT81, KRT86, L1CAM, LDLR, LGMN, LILRB1, MAGI3, MCTP2, MFAP1, MTSS1, NCR2, NECTIN3, NEK3, NELL2, NKG7, NLRP6, NT5E, OSM, PADI4, PAQR8, PCBP4, PDGFRB, PDLIM4, PECAM1, PLXNA4, POGLUT2, PPIF, PRG4, PTGER3, PTPN3, PTPRM, RASD1, RASGRP4, RBM47, REG4, RHOB, RIPK2, RNF144A, ROBO1, RSAD2, SBK1, SHISA4, SHMT2, SLAMF7, SLC16A9, SLC25A29, SLC2A6, SLC44A1, SLC6A9, SMIM24, SNAI1, SNCA, SPP1, SQLE, SRPX, TCN2, TDO2, THEMIS, TNF, TRIB3, TRO, TTC24, TUBB2A, ULBP2, WDR74, WDR89, WNT11, XCL1, ZBP1, ZC2HC1A, ZNF683

Column: mmc2.xlsx-cd8eng_cd8mock_filtered_volcano-gene_symbol
Genes (140): ACOT4, ADAM19, ADAMTS15, ADAT2, ADTRP, ALOX5, ALOX5AP, ANXA1, AOAH, ATRNL1, AZIN2, B3GALT1, BEX2, BEX3, BST2, CASP8, CCDC50, CCL1, CCL3, CCL4, CCL4L2, CCNA1, CCR1, CCR7, CD244, CD28, CD300A, CD40LG, CD48, CES4A, CFH, CLIC5, COQ8A, CPVL, CSF2, CUX2, CXCL8, CYP7B1, DACT1, DGKA, EGR2, EIF3L, EPB41, FAM131C, FASLG, FCER2, FCMR, FILIP1L, FOXP3, G0S2, GAS7, GCNT4, GJB6, GNLY, GNPDA1, GPA33, GPR35, GRAMD1B, GTSF1L, GZMA, GZMK, H1-0, H4C13, HAVCR2, HOPX, HSF5, ID3, IFI27, IFI6, IFIT1, IFITM1, IFITM3, IFNG, IFNGR2, IL13, IL1R2, IL2, IL4, IL5, IRAK3, IRF1, IRF7, KLF7, LDLRAP1, LGALS1, LGALS3, LMNA, LPAR6, LRP4, LRRC32, MEOX1, MID2, MYCL, NCAM1, NHSL2, NMUR1, OASL, OLAH, PCBP4, PCDH8, PIK3IP1, PIM2, PKD1L3, PLCL1, PLSCR1, PLXNA1, RAB27B, RCBTB2, RMND5B, RNF157, ROR2, SCN2A, SGSH, SHROOM1, SLC14A1, SLC35F3, SMAD1, SOCS2, SPATA31C2, SPINK2, SPINT2, STARD3NL, STBD1, STC1, STEAP1, STOM, TCEAL4, TESC, TMCC3, TMEM71, TNF, TNFSF10, TRIM22, ULBP2, WDFY4, WNT10A, XCL1, XCL2, ZDHHC23, ZNF99

Column: mmc2.xlsx-naturaltreg_cd4mock_filtered_vo-gene_symbol
Genes (259): ACSL6, ACTG2, ADAM19, ADGRD1, ADORA2B, ADTRP, AFF3, AGTRAP, AHCYL2, AHI1, ALOX5AP, ANXA1, ANXA3, ANXA8L1, AOAH, APOBEC3H, ARID5A, ATOH8, ATP8B4, AZIN2, B3GALT1, BAZ2B, CALHM6, CAPG, CAVIN1, CCL1, CCL22, CCL3, CCL4, CCR1, CD200R1, CD226, CD300LD, CD40LG, CD48, CD68, CD79A, CD82, CD8B, CD9, CDCA7L, CFH, CLU, CMPK2, COQ8A, CPVL, CSF2, CTSW, CYB561, CYP1A1, CYP4F22, CYSLTR1, DHRS2, DMTN, DOCK8, DPP4, DYSF, EEF1A1, EEF1B2, EEF1G, EGFL6, EGLN3, EIF3F, EIF3L, F5, FADS1, FADS2, FAM124A, FAM131C, FAM153A, FANK1, FASLG, FCER2, FCRL1, FCRL3, FGL2, FILIP1L, FKBP2, FOXB1, FOXP3, G0S2, GAD1, GADD45G, GAS2L1, GCNT4, GIMAP5, GJB6, GK, GNLY, GOLGA8M, GOLGA8O, GOLGA8Q, GOLGA8R, GPA33, GPAT3, GPR35, GPR68, GRAMD1B, GTSF1L, GZMA, GZMB, GZMM, H1-0, HAVCR2, HDGFL3, HIBCH, HLA-DOA, HLA-DQA1, HLA-DQB1, HNF1B, HOPX, HSD11B1, HSF5, HSPA6, ID2, IFI27, IFI44, IFI44L, IFI6, IFIT1, IFITM1, IFITM2, IFITM3, IFNG, IFNGR2, IFNL1, IKZF2, IKZF3, IL13, IL18RAP, IL1R1, IL1R2, IL22, IL4, IL9R, INPP4A, INPP4B, IRF7, IRX3, ISG15, ITGA1, ITGA2, KBTBD11, KIAA0408, KIRREL2, KRT81, KRT86, LAT2, LGALS3, LIPN, LOXL1, LPAR6, LPCAT2, LRRN3, LSR, LZTS1, MATK, MCOLN2, MCOLN3, MEOX1, MMP25, MOSPD3, MT3, MTCL3, MYB, MYCL, MZB1, NLRP6, NMUR1, NOD2, NRP2, NUDT14, OAS3, OASL, OLAH, OSTC, OXNAD1, PABPC1, PALLD, PCBP4, PCDH8, PERP, PGGHG, PGLYRP4, PIM2, PLAAT3, PLAC8, PLCH1, PLPP1, PLSCR1, PLXDC2, PLXNA4, POGLUT2, RAB27B, RAB31, RASGRF2, RBP1, RCBTB2, RGPD1, RGS9, RHPN1, RNF157, RPL3, RPL4, RPL5, RPL7, RPL9, RPS6, RPSA, RRBP1, RSAD2, SAMSN1, SELL, SEMA3G, SEPTIN4, SERPINH1, SHROOM1, SLAMF7, SLC25A6, SLC35F2, SLC37A3, SMIM10L2A, SOCS2, SOX4, SPX, STAC, STAT5A, STC1, STOM, STX3, TARP, TBC1D3L, TCEAL4, TCN2, TDO2, TESC, THEMIS, TIGIT, TM6SF1, TMEM108, TMEM117, TMEM229B, TMEM71, TMT1A, TNF, TNFRSF9, TNFSF10, TNFSF14, TNNT1, TSEN54, UGP2, UNC93B1, UTS2, WNT11, XAF1, XCL1, ZDHHC23, ZFP57, ZNF541
